Paper: PMC11726112
Source: Rummagene, which extracts columns of genes from supplementary tables. Genes are given as human symbols even where the study used another organism, and not in the table's order.

Column: mmc2.docx-0-Supplementary_Table_2_Primer_sequences_and_concentrations
Genes (14): CDKN1C, ACTB, CDKN1B, JUN, NFKB1, PMAIP1, BBC3, FOS, PTEN, CDKN1A, MYC, HPRT1, BCL2, MYB
